Paper: PMC4654548
Gene lists read by software from the paper's tables and supplementary files (Rummagene). Names were converted to human gene symbols, whatever the organism studied; row order is not kept.

Column: pone.0143418.s002.docx-0-Gene_symbol
Caption: and 15 gene transcripts upregulated (S1 Table) and 58, 15, and 56 genes downregulated (**S2 Table**)  Downregulated genes in the small yellow follicle of hens of B strain TCCs after acute heat stress.(DOCX)  Click here for additional data file
Genes (61): ABI3 ADAM28 AFMID ALDH1A1 ANGPT1 APOBEC2 ARHGAP15 ARHGEF10 ARIH1 ATP10D CA4 CAMK4 CD3D CHMP2B COL2A1 CRYL1 CSGALNACT1 CTNNA3 DNAJC12 DPYSL3 EEF1B2 EXOC1 FBLIM1 FGF7 GLIPR1 GLRB HKDC1 HPSE HSD17B2 IFNAR1 IL15 IL16 IRAK4 KLF2 LAPTM5 LRRTM3 MRPL22 MYH11 NOD1 OIT3 PAXBP1 PDZRN3 PHYKPL PLPP7 PNOC PPP2R2B RASL12 RASSF2 RGS5 RNF7 RPS16 SEPTIN6 SERPINB10 SLA SLC25A24 SORBS1 SRC SULT1B1 TGFBI VCAM1 VDR

Column: pone.0143418.s001.docx-0-Gene_symbol
Caption: in 203, 90, and 147 genes, respectively; 69, 51, and 15 gene transcripts upregulated (**S1 Table**)  Upregulated genes in the small yellow follicle of hens of B strain TCCs after acute heat stress.(DOCX)  Click here for additional data file
Genes (70): AASS ABCC5 ASNS ATP11A BIRC6 BLNK CAV3 CAVIN1 CDC42BPA CELF1 CLTC COL25A1 DCLRE1B DIAPH3 DLAT DLX1 DNAJC13 DOCK10 DYNC2H1 ECT2 EPYC FGA HHEX IL6 IRX2 KCNK12 LARP4B LGSN LRP2 LRRCC1 MAP1B MAST4 MID1 MMP1 MMP13 MMP16 MMS19 MYBL1 MYCBP2 NAPB NETO2 NFATC1 NPM3 PCGF5 PCSK1 PDIA4 PDP1 PSAT1 RAD21 RAPGEF4 RARB RBSN RNF144B SDF2L1 SKIL SLC12A9 SLC1A4 SLC34A2 SMC4 SNTN SPSB4 SSX2IP STC1 STK32B SV2C TNFRSF11B TRIM42 USP32 VNN1 ZNF366
